Paper: PMC12147294
Source: Rummagene, which extracts columns of genes from supplementary tables. Genes are given as human symbols even where the study used another organism, and not in the table's order.

Column: 10020_2025_Article_1290.nxml-Table_1-Primers
Genes (11): AIM2, CXCL10, GAPDH, CASP1, CXCL9, GSDMD, ALOX15, IRF1, MRC1, NLRP3, CCL17
